Paper: PMC11928065
Gene lists read by software from the paper's tables and supplementary files (Rummagene). Names were converted to human gene symbols, whatever the organism studied; row order is not kept.

Column: pgen.1011482.s009.txt--gene
Genes (8): HNRNPA1, HNRNPA1L2, SRSF7, HNRNPC, HNRNPH2, SRSF2, SRSF9, SRSF1
